Paper: PMC13751389
Source: Rummagene, which extracts columns of genes from supplementary tables. Genes are given as human symbols even where the study used another organism, and not in the table's order.

Column: DataSheet2.pdf-1-Gene_Found_with
Genes (5): ABI3BP, CFLAR, IQSEC2, RGS21, SLC2A1
